Paper: PMC12775900
Gene lists read by software from the paper's tables and supplementary files (Rummagene). Names were converted to human gene symbols, whatever the organism studied; row order is not kept.

Column: Supplementary_Data2.pdf-0-Unnamed_0
Genes (20): TP53, ARHGAP35, AVPR1A, CHRNA4, CALCR, CDH2, RB1, ACTRT2, CCER1, PIK3CA, ARHGEF10, ASTN1, ACVR2A, CADM3, ADAMTSL4, CDH11, CDH8, EGFR, BRINP1, CDH19

Column: Supplementary_Data2.pdf-1-CHST15
Genes (25): DLGAP2, DUSP10, GABRA5, FOXP1, DISP1, COL22A1, CSMD1, GIGYF1, FOXL1, CX3CL1, FOXG1, DCLRE1B, CNTNAP2, FOXA2, FTMT, FGF13, CT47B1, CSH1, DRD4, ELOA2, FLRT2, GABRA1, EGR2, FGF14, GALNT17

Column: Supplementary_Data2.pdf-2-GLI3
Genes (27): GPR37, GRM8, GYG2, HOXD3, KIF2B, GLI3, LMX1A, GPM6A, HTR5A, KBTBD11, GREM2, KCND3, GRIA2, CRACD, KHDC3L, KCNA4, KMT2D, HOXD4, HECW1, HOXC10, KCTD16, KCNC3, HRAS, KCNV2, HS3ST3B1, GRID1, HSPA2

Column: Supplementary_Data2.pdf-3-LRP1B
Genes (27): OR4K5, MAP3K11, MATN4, LUM, MYC, MEIS1, NEUROG3, MC3R, NDN, OR4D10, MYT1L, NYAP1, MMP9, MNDA, NLRP11, MSC, OR4K17, OC90, NPAS3, MMP16, MET, OR5AS1, NYAP2, NEUROD1, NOS3, NTRK1, NLRP3

Column: Supplementary_Data2.pdf-4-OR5J2
Genes (27): SLC39A12, SLC19A3, SALL3, PLA2G3, PXDN, RP1, PTCHD3, SIX6, PAX1, SOX3, SLC16A14, PRKN, RYR2, SHC4, SHANK1, POM121L2, RSPH1, PCDH7, PABPC5, SNX20, SOX7, PCDH8, PTEN, SNTG1, PVRIG, OR8I2, PCDH17

Column: Supplementary_Data2.pdf-5-STX11
Genes (15): TLR4, TERT, ZIC1, VANGL2, ZFP64, ZHX3, TTYH1, TYR, TSHZ2, USH2A, TSBP1, ZFHX4, TRPS1, TECTA, WDR55
